Source: Rummagene, which extracts columns of genes from supplementary tables. Genes are given as human symbols even where the study used another organism, and not in the table's order.

Genes (13): CYP1A1, CYP1B1, CYP2A6, CYP3A5, CYP2C19, CYP2C9, CYP4A11, CYP2B6, CYP3A4, CYP2D6, CYP1A2, CYP2C8, CYP2E1
Column: v1.xml-Table_2-Unnamed_0

Paper: PMC6594145
